Paper: PMC12203921
Gene lists read by software from the paper's tables and supplementary files (Rummagene). Names were converted to human gene symbols, whatever the organism studied; row order is not kept.

Column: thnov15p7025s2.xlsx-human-Sample; thnov15p7025s2.xlsx-mouse-Sample
Genes (59): TPGS1 NIN SDCCAG8 CETN2 CSTPP1 USP9X WRAP73 SPAG5 CDK1 CEP55 PCNT CSPP1 KIZ PIBF1 CETN3 CCDC77 LRRC49 CCDC14 MIB1 ODF2L MED4 CEP290 CEP43 CEP126 CEP170 OFD1 PCM1 DZIP1 CCDC138 CFAP263 HAP1 BBS4 CCDC22 SPICE1 CEP89 CCDC57 HAUS6 PRKACB CCDC13 TBC1D31 DISC1 CEP20 HOOK3 CCP110 CCDC18 VDAC2 CCDC112 BICD2 CEP72 SSX2IP KIAA0753 CEP131 CYLD CCDC92 MCRS1 TRIM37 TEX9 CEP63 HTT

Column: thnov15p7025s3.xlsx-Sheet1-Protein
Genes (40): CCDC13 ODF2L PCNT CCDC77 TPGS1 TBC1D31 KIAA0753 CEP43 CCP110 CCDC138 CCDC18 DZIP1 TRIM37 CEP89 DISC1 SSX2IP OFD1 CEP20 CETN3 PCM1 CEP290 NIN LRRC49 CCDC57 CCDC14 SPICE1 CCDC92 CFAP263 CEP126 CSTPP1 CSPP1 BBS4 PIBF1 CETN2 TEX9 SDCCAG8 CCDC112 KIZ CEP131 USP9X

Column: thnov15p7025s3.xlsx-Sheet1-Aliases
Genes (14): PIBF1 LRRC49 TBC1D31 CFAP53 CFAP263 USP9X SDCCAG8 C2CD3 CEP290 OFD1 TPGS1 SPICE1 CEP126 CEP20

Column: thnov15p7025s3.xlsx-Sheet1-Homo_sapiens
Genes (34): SPICE1 DZIP1 USP9X CCDC14 CCDC92 TEX9 CEP126 CCDC13 CETN2 PCM1 TPGS1 CCDC18 CCDC77 TRIM37 OFD1 CCDC112 CCDC57 PCNT CEP290 DISC1 CFAP263 CEP89 SDCCAG8 LRRC49 NIN BBS4 ODF2L CSPP1 PIBF1 CETN3 TBC1D31 SSX2IP CCDC138 CEP131

Column: thnov15p7025s3.xlsx-Sheet1-Mus_musculus
Genes (37): USP9X CFAP53 SSX2IP CCDC57 DISC1 CCDC112 PIBF1 CCP110 CCDC138 CCDC13 CSTPP1 OFD1 TRIM37 PCM1 SDCCAG8 CSPP1 LRRC49 TEX9 DZIP1 NIN TPGS1 CETN2 CEP131 CCDC14 BBS4 CFAP263 CEP89 CETN3 CCDC92 CEP126 SPICE1 CCDC77 PCNT TBC1D31 CCDC18 CEP290 ODF2L

Column: thnov15p7025s3.xlsx-Sheet1-Gallus_gallus
Genes (42): TEX9 CSTPP1 CCDC66 CEP20 BBS4 SPICE1 DZIP1 KIZ CEP43 CCP110 ODF2L CEP131 C2CD3 CETN2 CEP126 NIN CCDC138 TBC1D31 CCDC14 TPGS1 LRRC49 DISC1 CFAP263 SSX2IP OFD1 CCDC92 USP2 CEP290 CETN3 CCDC18 PCNT SDCCAG8 CEP89 CCDC57 PCM1 CCDC77 CCDC112 CCDC13 PIBF1 TRIM37 KIAA0753 CSPP1
